Paper: PMC10880210
Source: Rummagene, which extracts columns of genes from supplementary tables. Genes are given as human symbols even where the study used another organism, and not in the table's order.

Column: 12967_2024_4983_MOESM7_ESM.xlsx-DDA-Table_S2_Protein_expression_data_from_DDA_experiments
Genes (602): A1BG, A2M, ABHD14A-ACY1, ABI3BP, ABR, ACSL6, ACTA1, ACTB, ACTBL2, ACTG1, ACTN1, ACTN2, ACTN3, ACTR3C, ACVR2A, ADA2, ADIPOQ, AFM, AGA, AGL, AGT, AHSG, AK1, ALB, ALCAM, ALDOA, ALDOB, AMBP, AMY1A, ANKRD34C, ANPEP, ANXA1, ANXA2, AOC3, APCS, APOA1, APOA2, APOA4, APOB, APOC1, APOC2, APOC3, APOC4, APOD, APOE, APOF, APOH, APOL1, APOM, ARFIP1, ARG1, ARL10, ASPRV1, ATOH1, ATP2A1, ATP2A2, ATRN, AXL, AZGP1, B2M, BCHE, BLMH, BST1, BTD, C1QA, C1QB, C1QC, C1R, C1RL, C1S, C2, C3, C4A, C4B, C4BPA, C4BPB, C4B_2, C5, C6, C7, C8A, C8B, C8G, C9, CA1, CA2, CACNA2D1, CADM1, CALM2, CALML3, CALML5, CASP14, CASQ1, CAT, CCDC126, CCDC40, CCL14, CD109, CD14, CD163, CD44, CD59, CD5L, CD93, CDH1, CDH13, CDH5, CDK11A, CDK5RAP2, CDSN, CFD, CFH, CFHR1, CFHR2, CFHR3, CFHR4, CFHR5, CFI, CFL1, CFP, CHGA, CHI3L1, CHL1, CHMP4B, CHRDL2, CHRNA3, CKM, CLEC3B, CLIC1, CLU, CNDP1, CNTN1, CNTN6, COL18A1, COL1A1, COL1A2, COL6A3, COLEC10, COLEC11, COMP, CORO1A, COX5A, CP, CPAMD8, CPB2, CPN1, CPN2, CREG1, CRISP3, CRNN, CRP, CRTAC1, CSF1R, CSN2, CST3, CST6, CSTA, CTBS, CTSD, CTSG, CTSH, CTSZ, CUL7, DAG1, DBH, DCD, DCHS2, DEFA1, DLGAP1, DMBT1, DMKN, DNAH14, DPP4, DSC1, DSC3, DSG1, DSG2, DSG4, DSP, DYNLL1, EBLN1, ECM1, EDC4, EEF1A1, EEF1A2, EEF2, EFCAB5, EFEMP1, EFHD1, EFNA1, ENO1, ENO3, ENPP2, EPHA5, EPPK1, EXOC5, F10, F11, F12, F13A1, F13B, F2, F5, F7, F9, FABP1, FABP5, FAH, FAM117A, FAM3C, FAM9B, FBF1, FBLN1, FCGBP, FCGR3A, FCGR3B, FCN3, FERMT3, FETUB, FGA, FGB, FGG, FGL2, FLG, FLG2, FLNA, FLNC, FN1, FTL, FUCA1, FUCA2, GAPDH, GC, GDI1, GGH, GK, GM2A, GNPTG, GOT1L1, GP1BA, GP1BB, GP5, GPI, GPLD1, GPX3, GRB10, GSN, GSTP1, GUCA2A, H2AC20, H2BC21, H3C1, H4C1, HABP2, HBA1, HBB, HBD, HGFAC, HLA-A, HP, HPR, HPX, HRG, HRNR, HROB, HSP90B1, HSPA5, HSPA8, HSPB1, HSPG2, HYOU1, ICAM1, ICAM2, ICOSLG, IFT81, IGF1, IGF2, IGFALS, IGFBP2, IGFBP3, IGFBP4, IGFBP6, IGLL1, IGLL5, IL1RAP, IL6ST, ISLR, ITIH1, ITIH2, ITIH3, ITIH4, JCHAIN, JUP, KIF15, KLKB1, KNG1, KPNA7, KPRP, KRT1, KRT10, KRT13, KRT14, KRT16, KRT17, KRT2, KRT3, KRT31, KRT33A, KRT33B, KRT34, KRT35, KRT36, KRT4, KRT5, KRT6A, KRT6B, KRT6C, KRT7, KRT73, KRT75, KRT76, KRT77, KRT78, KRT80, KRT82, KRT83, KRT85, KRT86, KRT9, KRTAP2-1, L1CAM, L1TD1, LAMP1, LAMP2, LBP, LCAT, LCN1, LCN2, LCP1, LDHA, LDHB, LEAP2, LGALS3BP, LGALS7, LORICRIN, LPA, LRBA, LRG1, LRP1, LRRC56, LTBP4, LTF, LUM, LYPD3, LYVE1, LYZ, MAN1A1, MAN2A1, MAPK8IP1, MASP1, MASP2, MATCAP2, MBL2, MBTD1, MCAM, MINDY3, MINPP1, MMP2, MMP8, MMP9, MMRN1, MMRN2, MPO, MRRF, MST1, MTCH2, MVB12B, MYBPC2, MYH1, MYH2, MYH4, MYH6, MYH7, MYH8, MYH9, MYL1, MYL11, MYL2, MYL6, MYO18A, MYOZ1, NALF1, NCAM1, NCBP2, NDUFA5, NDUFS1, NEB, NID1, NR1H4, NRP1, NTS, NUP214, OAF, OLFML1, ORM1, ORM2, PAQR8, PCCB, PCOLCE, PCSK9, PCYOX1, PDGFRB, PDIA3, PDLIM1, PEBP4, PEPD, PF4, PFKM, PFN1, PGAM4, PGK1, PGLYRP2, PGM2L1, PGRMC2, PHGR1, PHOX2B, PI16, PIAS2, PIGR, PIKFYVE, PIP, PKM, PKP1, PLA2G7, PLEK, PLG, PLTP, PLXDC1, PMEL, PNP, POF1B, POMK, PON1, PON3, POSTN, PPBP, PPIA, PRAMEF1, PRDX2, PRG4, PRKAG2, PROC, PROCR, PROS1, PROZ, PRSS1, PRSS3, PRXL2C, PTGDS, PTPN4, PTPRG, PTPRJ, PVR, PYGM, PYHIN1, PZP, QSOX1, RAPGEF6, RAPGEFL1, RASSF9, RBM39, RBP4, RDX, REG1A, REG3A, RETSAT, RHOH, RNASE1, ROBO4, RPS6KA3, RSU1, S100A11, S100A12, S100A14, S100A6, S100A7, S100A8, S100A9, SAA1, SAA2, SAA2-SAA4, SBSN, SCGB1A1, SCRIB, SDR9C7, SECTM1, SELENOP, SELL, SEMG1, SERPINA1, SERPINA10, SERPINA11, SERPINA3, SERPINA4, SERPINA5, SERPINA6, SERPINA7, SERPINB12, SERPINB4, SERPINB5, SERPINC1, SERPIND1, SERPINF1, SERPINF2, SERPING1, SETDB1, SFN, SH3BGRL3, SH3BP5, SHBG, SHISA5, SKIC2, SLC23A1, SLC45A2, SLIRP, SLURP1, SOD1, SOD2, SOD3, SPARC, SPINK1, SPINK5, SPP1, SPP2, SPRED2, SPRR1B, SPRR2E, ST3GAL5, ST8SIA2, STARD9, STATH, TAGLN2, TBC1D19, TBC1D2, TF, TGFBI, TGM1, TGM3, THBS1, THBS4, TIMP1, TKT, TLN1, TMEM275, TMSB10, TMSB4X, TNC, TNNC1, TNNC2, TNNI1, TNXB, TPGS1, TPI1, TPM1, TPM2, TPM3, TPM4, TRAF6, TREX2, TRIM17, TTN, TTR, TUBA1C, TUBA4A, TUBB1, TUBB2A, TUBB4B, TXN, TXNDC5, UBA52, UFSP2, USP42, VASN, VASP, VCAM1, VCL, VCPIP1, VNN1, VSIG8, VTN, VWF, WSCD1, XPOT, YIPF3, YWHAZ, ZGRF1, ZNF268, ZNF337, ZNF511-PRAP1, ZNF514, ZNF587B, ZSCAN18

Column: 12967_2024_4983_MOESM8_ESM.xlsx-DIA-Unnamed_3
Genes (570): A1BG, A2M, ABI3BP, ACAN, ACE, ACTA2, ACTBL2, ACTN1, ACTR2, ACTR3, ADA2, ADAMDEC1, ADAMTS13, ADAMTSL2, ADAMTSL4, ADGRF5, ADGRG6, ADH4, ADIPOQ, AFM, AGT, AHSG, AK1, ALAD, ALB, ALCAM, ALDOA, ALDOB, AMBP, AMY2A, ANG, ANGPTL3, ANGPTL6, ANPEP, AOC3, APCS, APMAP, APOA1, APOA2, APOA4, APOB, APOC1, APOC2, APOC3, APOC4, APOD, APOE, APOF, APOH, APOL1, APOM, APP, ARHGDIB, ARPC1B, ASGR2, ATRN, AXL, AZGP1, B2M, B3GNT2, B4GALT1, B4GALT5, BASP1, BCHE, BLMH, BLVRB, BPGM, BST1, BTD, C1QA, C1QB, C1QC, C1R, C1RL, C1S, C1orf56, C2, C3, C4A, C4B, C4BPA, C4BPB, C5, C6, C7, C8A, C8B, C8G, C9, CA1, CA2, CA6, CACNA2D1, CADM1, CALR, CAMP, CAP1, CASP14, CAT, CAVIN2, CBLN4, CCL14, CD109, CD14, CD163, CD248, CD36, CD44, CD59, CD5L, CD9, CD93, CDH1, CDH13, CDH2, CDH5, CENPE, CES1, CETP, CFB, CFD, CFH, CFHR1, CFHR2, CFHR4, CFHR5, CFI, CFL1, CFP, CHGA, CHI3L1, CHIT1, CHL1, CILP2, CKM, CLEC3B, CLIC1, CLU, CNDP1, CNTN1, COG4, COL18A1, COL1A1, COL6A1, COL6A3, COLEC10, COLEC11, COMP, CORO1A, CP, CPB2, CPN1, CPN2, CPQ, CREG2, CRISP3, CRP, CRTAC1, CSF1R, CST3, CST6, CTBS, CTSA, CTSB, CTSC, CTSD, CTSF, CTSG, CTSH, CTSS, CTSZ, CWC22, DAG1, DAPK1, DBH, DCD, DEFA5, DKK3, DMRTA1, DPEP2, DPP4, DSC1, DSG1, DSG2, DSP, ECM1, EFEMP1, EGFR, EIF3G, EIF5A, ENG, ENO1, ENO3, ENPP2, EPHA1, ERAP1, ERAP2, EXT1, EXTL2, F10, F11, F12, F13A1, F13B, F2, F5, F7, F9, FAH, FAM184A, FBLN1, FBN1, FCGBP, FCGR2A, FCGR3A, FCGR3B, FCN1, FCN2, FCN3, FERMT3, FETUB, FGA, FGB, FGG, FGL1, FGL2, FLG2, FLNA, FLNC, FLT4, FN1, FSD1, FSTL1, FUCA1, FUCA2, GAPDH, GC, GDI1, GFAP, GGCT, GGH, GHR, GLIPR2, GNPTG, GP1BA, GP5, GP6, GP9, GPI, GPLD1, GPNMB, GPX3, GRN, GSN, GSR, GSS, GSTO1, GSTP1, GUCA2A, H6PD, HABP2, HBA1, HBA2, HBB, HBD, HDAC7, HEG1, HEXB, HGFAC, HLA-A, HLA-C, HP, HPD, HPR, HPX, HRG, HRNR, HSP90B1, HSPA5, HSPA8, HSPG2, HYOU1, ICAM1, ICAM2, ICOSLG, IDE, IGF1, IGF2, IGF2R, IGFALS, IGFBP1, IGFBP2, IGFBP3, IGFBP4, IGFBP5, IGFBP6, IGFBP7, IGLL5, IHH, IKZF5, IL1RAP, IL6ST, INHBC, INHBE, ISLR, ITGA2B, ITGB1, ITGB3, ITGB6, ITIH1, ITIH2, ITIH3, ITIH4, JCHAIN, JUP, KCNN2, KIT, KLKB1, KNG1, KPLCE, KPRP, KRT1, KRT10, KRT13, KRT14, KRT16, KRT17, KRT2, KRT5, KRT6A, KRT6B, KRT78, KRT9, LAMA2, LAMB1, LAMC1, LAMP1, LAMP2, LASP1, LATS2, LBP, LCAT, LCN2, LCP1, LDHA, LDHB, LECT2, LGALS3BP, LILRA2, LILRA3, LIMS1, LIPC, LORICRIN, LPA, LRG1, LRP1, LTA4H, LTBP1, LTF, LUM, LYVE1, LYZ, MAN1A1, MAN2A1, MARCO, MASP1, MASP2, MBL2, MCAM, MCOLN3, MDH1, MEGF8, MGP, MIF, MINPP1, MMP2, MMP9, MMRN1, MMRN2, MNDA, MORC1, MPIG6B, MPO, MRC1, MSN, MST1, MYOM2, NAGLU, NBL1, NCAM1, NCAM2, NEO1, NID1, NOP16, NOS1, NOTCH1, NOTCH2, NPC2, NRP1, NRP2, OAF, OGN, OIT3, OLFM1, ORM1, ORM2, OSCAR, OSMR, P4HB, PARK7, PCOLCE, PCSK9, PCYOX1, PDGFRB, PDIA3, PEAR1, PEBP1, PEPD, PER2, PF4, PF4V1, PFN1, PGAM1, PGD, PGK1, PGLYRP1, PGLYRP2, PI16, PIK3IP1, PKM, PLA2G7, PLEK, PLG, PLS1, PLTP, PLXDC2, PLXNB1, PNP, PODXL, PON1, PON3, POSTN, POTEI, PPBP, PPIA, PRDX1, PRDX2, PRDX6, PRG2, PRG4, PROC, PROCR, PROS1, PROZ, PRSS3, PSAP, PSMA5, PSMB1, PSMB6, PTGDS, PTPRF, PTPRG, PTPRJ, PVR, PZP, QSOX1, RARRES2, RASSF5, RBP4, RECK, REG1A, REG3A, RELN, RNASE1, RNASE2, RNASE4, RNH1, ROBO4, RTN4, RTN4RL2, S100A12, S100A4, S100A6, S100A8, S100A9, S100P, SAA1, SAA2, SAA4, SBSN, SELENBP1, SELENOP, SELL, SELP, SEMA4B, SERPINA1, SERPINA10, SERPINA3, SERPINA4, SERPINA5, SERPINA6, SERPINA7, SERPINB12, SERPINC1, SERPIND1, SERPINF1, SERPINF2, SERPING1, SFTPB, SGPL1, SH3BGRL, SH3BGRL3, SHBG, SLC12A5, SLC3A2, SLC4A1, SOD1, SOD2, SOD3, SPARC, SPARCL1, SPATA22, SPP1, SPP2, SPRR2A, SRGAP3, SRGN, SSC5D, STOM, SYCE1, TAGLN2, TALDO1, TECTA, TET3, TF, TFPI, TFRC, TGFBI, TGM3, THBS1, THBS4, TIE1, TIMP1, TIMP2, TKT, TLN1, TMSB4X, TNC, TNXB, TPI1, TPM1, TPM3, TPM4, TREML1, TTR, TUBB1, TUT4, TXN, UMOD, USP49, VASN, VASP, VCAM1, VCL, VNN1, VTN, VWF, YWHAG, YWHAZ, ZYX
